Paper: PMC3783845
Source: Rummagene, which extracts columns of genes from supplementary tables. Genes are given as human symbols even where the study used another organism, and not in the table's order.

Column: DataSheet5.XLSX-data-Gene_Name
Caption: of a subset of resulting data (Table 1, row 3 and 4; Supplementary Dataset **5**)  Click here for additional data file
Genes (38): ACTRT3 AMZ2 ANGPTL5 ARL6 B3GAT3 CCDC152 CSDC2 DIABLO DICER1 DNAJB8 DNHD1 ERO1B FUBP3 HEPHL1 IGSF22 INTS5 ITCH KAZALD1 LOXL2 MACROH2A1 MCUR1 MYH7B PKDREJ POLD4 PPP1R12A PRDM8 PRMT8 PTPN4 RHOF SOS2 TENT5C TMEM109 TMEM45B TMEM86A TSSC4 WSCD1 YY1 ZDHHC22
